Paper: PMC4808018
Gene lists read by software from the paper's tables and supplementary files (Rummagene). Names were converted to human gene symbols, whatever the organism studied; row order is not kept.

Column: oncotarget-07-0565-s003.xlsx-E2F_genes-Gene_ID
Caption: genes were down-regulated in dasatinib-treated KIBRAF cell lines relative to similarly treated WTBRAF cell (**Supplementary Table 2**)
Genes (49): DUSP1, ECT2, CCNB2, BCL2L11, HES1, NDC80, CTSB, BIRC5, SLC3A2, EZH2, FGFR2, CHEK1, KIF23, TGFB1, JAM2, CAV1, TNFSF9, CALR, SMC4, CCNB1, MYBL2, SOD2, JPT1, TYMS, SINHCAF, CBX5, CDK2, CCNA2, MT1G, CALD1, PCLAF, CDK1, CCND1, FHL1, FBXO5, IRS2, CCNA1, RRM1, GM2A, MDM2, TOP2A, TCF3, NFKBIA, FAS, MAP2K7, FOS, DBF4, PCNA, MAD2L1

Column: oncotarget-07-0565-s007.xlsx-Sheet1-Supplemental_Table_3
Caption: described previously [43]. The primers were designed using Primer-BLAST (National Center for Biotechnology Information; **Supplementary Table 6**)
Genes (8): DUSP6, SPRY2, CCN2, CHEK1, FOSL1, ETV5, CCN1, DAPK1

Column: oncotarget-07-0565-s005.xlsx-Table_S4-Unnamed_4
Caption: cell lines using the Cell Titer Glo assay. All tested drugs are listed in **Supplementary Tables 4**
Genes (6): ALK, EGFR, HDAC9, ZHX2, MAP2K7, TUBB1
